Paper: PMC13739741
Source: Rummagene, which extracts columns of genes from supplementary tables. Genes are given as human symbols even where the study used another organism, and not in the table's order.

Column: 41564_2026_2494_MOESM4_ESM.xlsx-Supplementary_Table_3-Supplementary_Information_Table_3_Overview_of_read_counts_obtained_from_14_coral_holobiont_metagenomics_analysis
Genes (13): CD109, CD151, CD74, CDH5, CSF2RA, CSF3R, ICAM2, ITGAE, KIT, NT5E, SEMA7A, TNFSF8, VCAM1
